Paper: PMC10991571
Gene lists read by software from the paper's tables and supplementary files (Rummagene). Names were converted to human gene symbols, whatever the organism studied; row order is not kept.

Column: 40643_2021_Article_431.nxml-Table_1-Name
Genes (6): F5 F7 F9 ATP5PF F10 F8
